Paper: PMC9764587 (part 2 of 3)
Gene lists read by software from the paper's tables and supplementary files (Rummagene). Names were converted to human gene symbols, whatever the organism studied; row order is not kept.

Column: 12931_2022_2293_MOESM13_ESM.xlsx-AT2_to_AT1-gene
Caption: both healthy and COPD individuals with different ages, races, and smoking histories (Additional file **13**)  Additional file 13: Dataset 11. Demographics and clinical data of the 9 patients from Adams’ study integrated by us for validation, related to Fig. S3P, S3Q and Fig. 7
Genes (1868): A2M AADAC AARD ABCA1 ABCA3 ABCA8 ABCC9 ABI2 ABI3BP ABL2 ABLIM1 ABLIM3 ACADL ACE ACKR3 ACKR4 ACP5 ACSL6 ACTA2 ACVRL1 ADAM19 ADAM28 ADAM8 ADAMTS1 ADAMTS9 ADD3 ADGRA2 ADGRE2 ADGRE5 ADGRF5 ADGRG1 ADGRG5 ADGRG6 ADGRL2 ADIRF ADM ADM5 ADRB1 ADRB2 AFF3 AGAP1 AGER AGR2 AGR3 AHDC1 AHNAK AHR AIF1 AIF1L AJUBA AKAP13 AKAP19 AKAP9 AKNA AKR1C1 AKR1C3 ALCAM ALDH1A1 ALDH1A2 ALDH1A3 ALDH2 ALDH3A1 ALDH3B1 ALKAL2 ALOX15B ALOX5AP ALPL AMOTL2 ANGPTL2 ANK3 ANKRD11 ANKRD12 ANKRD22 ANKRD33B ANKRD36C ANKRD37 ANKRD44 ANKRD65 ANO9 ANTXR1 ANTXR2 ANXA1 ANXA2 ANXA3 ANXA6 APCDD1 APOBEC3C APOBEC3G APOBEC3H APOC1 APOD APOE APOL3 APP AQP1 AQP3 AQP4 AQP9 ARAP2 AREG ARFGEF3 ARGLU1 ARHGAP23 ARHGAP25 ARHGAP28 ARHGAP29 ARHGAP45 ARHGAP9 ARHGDIB ARHGEF1 ARHGEF12 ARHGEF26 ARHGEF3 ARID4A ARID5B ARL4C ARL4D ARL5B ARRDC2 ARRDC3 ASPA ATF3 ATF7IP ATOH8 ATP1A3 ATP1B3 ATP2A3 ATP2B1 ATP2B4 ATP8A1 ATP9A ATRX AUTS2 AXIN2 AZGP1 B3GNT5 BAG3 BANK1 BASP1 BATF BBOF1 BCAM BCAS1 BCL11B BCL2A1 BCL2L11 BCL3 BCL6 BCL9L BDKRB2 BDP1 BEX3 BHLHE40 BIN2 BIRC3 BIRC5 BMP2 BMP4 BMP6 BMPR2 BNC2 BPTF BRD2 BTG1 BTG2 BTN3A1 BTN3A2 C10orf95 C11orf21 C11orf96 C12orf57 C12orf75 C14orf132 C16orf54 C16orf89 C1QA C1QB C1QC C1QTNF1 C1R C1S C1orf115 C1orf116 C1orf198 C1orf21 C21orf91 C3 C4BPA C5AR1 C6orf132 CA12 CA2 CABCOCO1 CACNA2D1 CACNA2D2 CADM1 CALD1 CAPG CAPN12 CAPS CAPSL CARNS1 CASKIN2 CAV1 CAV2 CAVIN1 CAVIN2 CBX4 CBX6 CCBE1 CCDC141 CCDC181 CCDC186 CCDC191 CCDC30 CCDC68 CCDC71L CCDC80 CCDC85A CCDC88A CCDC88C CCL18 CCL2 CCL20 CCL3 CCL3L1 CCL4 CCL4L2 CCL5 CCN1 CCN2 CCN5 CCND1 CCND2 CCNL1 CCNT1 CCR5 CD14 CD163 CD2 CD200 CD226 CD24 CD244 CD247 CD300A CD300E CD36 CD37 CD3D CD3E CD3G CD4 CD48 CD5 CD52 CD55 CD59 CD6 CD68 CD69 CD7 CD74 CD79B CD82 CD83 CD84 CD8A CD9 CD93 CD96 CDC14A CDC42EP3 CDC42SE1 CDC42SE2 CDC50B CDH24 CDHR3 CDK1 CDK6 CDKN1A CDKN1B CDKN1C CDS1 CEACAM6 CEBPB CEBPD CELF2 CELSR1 CEMIP2 CEP290 CEP85L CES1 CETN2 CFAP210 CFAP221 CFAP263 CFAP300 CFAP45 CFAP46 CFAP69 CFAP90 CFAP96 CFH CFI CFLAR CFTR CGN CGNL1 CH25H CHAC1 CHD1 CHD2 CHD3 CHI3L1 CHI3L2 CHL1 CHMP1B CHST15 CHSY1 CIMAP1B CIMAP3 CIRSR CIT CITED2 CKAP4 CKB CKS2 CLDN1 CLDN18 CLDN3 CLDN4 CLEC4E CLIC3 CLIC5 CLIC6 CLK1 CLMP CLSTN3 CLU CLXN CMC1 CMKLR1 CMTM2 CMTM4 CMTM8 CMYA5 CNKSR3 CNN3 CNOT12 CNOT6L CNR1 CNTD1 CNTNAP3B COBL COBLL1 COL12A1 COL18A1 COL1A1 COL27A1 COL4A1 COL4A2 COL4A3 COL4A4 COL4A5 COL6A3 COL8A1 CORO1A COTL1 COXFA4L3 CP CPA3 CPM CPVL CREB3L1 CREBRF CREM CRIM1 CRIP2 CRLF1 CRTAC1 CRTAM CRYAB CRYBG1 CRYM CSF1 CSF1R CSF3R CSGALNACT1 CSPP1 CSRNP1 CSRP1 CST3 CST6 CST7 CSTB CTHRC1 CTNNAL1 CTSB CTSC CTSD CTSE CTSH CTSL CTSS CTSW CTTN CTXN1 CX3CR1 CXCL1 CXCL10 CXCL14 CXCL16 CXCL17 CXCL2 CXCL3 CXCL5 CXCL8 CXCR2 CXCR4 CYB561 CYB5A CYBB CYBRD1 CYFIP2 CYP1B1 CYP3A5 CYP4B1 CYP4X1 CYS1 CYTIP DAAM1 DAAM2 DAB2 DAB2IP DAPK2 DBN1 DCLK1 DDAH1 DDIT4 DDIT4L DDR1 DDR2 DDX17 DDX3X DDX3Y DEDD2 DENND3 DEPP1 DGKD DHCR24 DIP2A DIRAS3 DKK1 DKK3 DLC1 DLL4 DMBT1 DMKN DMPK DMTN DNAAF1 DNAH10 DNAH6 DNAJA1 DNAJA4 DNAJB1 DNAJB4 DNALI1 DOCK4 DOCK9 DPYSL3 DRAM1 DRC11 DRC9 DSG2 DSP DST DSTN DTHD1 DTX3 DUOX1 DUOX2 DUOXA1 DUSP1 DUSP10 DUSP14 DUSP2 DUSP4 DUSP5 DUSP6 DYNC2H1 DYNC2I1 DYNLT2B DYRK2 DZIP3 ECE1 ECM1 EDIL3 EDN1 EDNRA EDNRB EEIG1 EFEMP1 EFNA1 EFNA5 EFNB2 EGFL7 EGFR EGLN3 EGR1 EGR2 EGR3 EHD1 EHD2 EIF4A3 ELAPOR1 ELAPOR2 ELF1 ELF3 ELK3 ELL2 ELN ELOVL6 EMB EMP1 EMP2 EMP3 ENAH ENC1 ENPP2 ENTREP1 EOMES EPAS1 EPB41 EPB41L2 EPB41L4B EPC1 EPCAM EPDR1 EPHA2 EPHA4 EPHB4 EPHX1 EPS8 EPS8L2 ERBB3 ERBB4 EREG ERLN ERN1 ERRFI1 ESAM ETS1 ETS2 ETV1 ETV3 ETV5 EVA1A EXPH5 EYA4 EZR F2R F3 FABP3 FABP4 FABP5 FAM107B FAM117A FAM13A FAM174A FAM177B FAM184A FAM229B FASN FAT4 FAXDC2 FBLIM1 FBLN1 FBLN5 FBP1 FBXO27 FBXO32 FCER1G FCGBP FCGR2A FCGR2B FCGR3A FCGR3B FCMR FCN1 FCRL6 FERMT2 FFAR2 FGD3 FGF18 FGF2 FGF23 FGF7 FGF9 FGFBP2 FGFR1 FGFR2 FGGY FGL2 FGR FHL1 FIGN FILIP1 FILIP1L FKBP9 FLNB FLRT3 FMO2 FMO3 FMOD FN1 FNBP1 FNBP1L FNIP2 FOLR1 FOS FOSB FOSL2 FOXA1 FOXA2 FOXC1 FOXJ1 FOXO1 FOXO3 FOXP1 FOXQ1 FPR1 FPR2 FPR3 FRAS1 FRMD6 FRY FSCN1 FST FSTL1 FSTL3 FTH1 FTL FTO FUT1 FXYD6 FYB1 FYB2 FYN FZD4 G0S2 GABRB3 GADD45A GADD45B GADD45G GALNT18 GAS6 GASK1B GATA3 GATA6 GBP1 GBP4 GBP5 GCH1 GCNA GCOM1 GDF15 GEM GET1 GFPT2 GIMAP1 GIMAP4 GIMAP6 GIMAP7 GJA1 GKN2 GLCCI1 GLIPR1 GLIS2 GLT8D2 GLUL GNG2 GNLY GOLGA8A GOLGA8B GPAT3 GPC3 GPC6 GPER1 GPM6B GPNMB GPR146 GPR155 GPR171 GPR174 GPR18 GPR183 GPR27 GPR34 GPR65 GPR68 GPRC5A GRAP2 GRB10 GRK5 GRN GSN GSTA1 GSTA4 GUCY1A1 GUCY1B1 GZMA GZMB GZMH GZMM H1-0 H2AX H3-3B H4C3 HAMP HAPLN3 HAS2 HBA1 HBA2 HBB HBEGF HCAR2 HCAR3 HCST HDAC7 HECA HECW2 HEG1 HERPUD1 HES1 HEXIM1 HEY1 HEYL HHIP HIF1A HIF3A HIPK1 HLA-DMB HLA-DPA1 HLA-DPB1 HLA-DQA1 HLA-DQA2 HLA-DQB1 HLA-DRA HLA-DRB1 HLA-DRB5 HLA-E HLA-F HLF HMGB2 HMGCS1 HMGCS2 HMOX1 HOPX HOXD1 HP HPGD HS3ST3B1 HSD17B13 HSD17B6 HSH2D HSP90AA1 HSP90AB1 HSPA1A HSPA1B HSPA2 HSPA6 HSPA8 HSPB1 HSPB8 HSPD1 HSPG2 HSPH1 HTRA1 HTRA3 HYAL1 HYAL2 ICAM1 ICAM4 ID1 ID2 ID3 ID4 IER2 IER3 IER5 IER5L IFFO2 IFI16 IFI27 IFI44L IFI6 IFIT1 IFIT2 IFIT3 IFITM1 IFITM2 IFITM3 IFNG IFT54 IFT57 IGF1 IGF2 IGFBP2 IGFBP4 IGFBP5 IGFBP6 IGFBP7 IGSF3 IGSF6 IK IKZF1 IKZF2 IKZF3 IL17D IL18RAP IL1A IL1B IL1R1 IL1R2 IL1RN IL20RA IL23A IL2RB IL2RG IL32 IL5RA IL6 IL6R IL6ST IL7R INHBA INHBB INPP4B INPP5D INSIG1 INSR IPCEF1 IRAG2 IRF1 IRF2BP2 IRF2BPL IRF4 IRF8 IRS1 IRS2 IRX2 IRX3 IRX5 ISG15 ISG20 ITGA2 ITGA3 ITGA4 ITGA5 ITGA6 ITGA9 ITGAL ITGAX ITGB2 ITGB6 ITGB7 ITK ITM2A ITM2C ITPKC ITPR3 ITPRIP IVNS1ABP JADE1 JAG2 JARID2 JCHAIN JMY JUN JUNB JUND JUP KANK2 KAT6B KCNJ15 KCNJ2 KCNJ8 KCNN3 KCTD12 KDM5B KDM6B KDR KIAA1549 KIF21A KIF21B KIF3A KIF5C KIF9 KIFC1 KIR2DL1 KIRREL1 KITLG KL KLB KLF10 KLF12 KLF2 KLF4 KLF5 KLF6 KLF9 KLHL23 KLK10 KLK11 KLRB1 KLRD1 KLRF1 KMT2A KRT18 KRT19 KRT4 KRT7 KRT8 LAD1 LAG3 LAMA2 LAMA3 LAMA5 LAMB3 LAMC1 LAMC2 LAMP3 LAMP5 LAPTM4B LAPTM5 LAYN LBH LCA5 LCK LCN2 LCP1 LCP2 LDB3 LDLR LDLRAD1 LENG8 LEPR LGALS3 LGALSL LGI3 LGMN LHFPL6 LIF LIFR LILRA5 LILRB2 LIMCH1 LIMD2 LIMS2 LIPA LIPG LIPH LITAF LMCD1 LMNA LMO3 LMO7 LOX LOXL2 LPCAT1 LPIN1 LPL LPP LRATD1 LRG1 LRIF1 LRIG1 LRP1 LRP5 LRRC2 LRRC23 LRRC36 LRRC4 LRRK2 LSR LST1 LTA4H LTB LTBP1 LTBP4 LTF LUC7L3 LUM LURAP1L LY9 LYPD3 LYZ MACF1 MACROD2 MAF MAFB MAFF MAGI1 MAGI3 MAL2 MALL MAN1A2 MAOA MAP2 MAP3K20 MAP3K8 MAP4K1 MAP4K4 MAP6 MAP9 MAPRE2 MARCKS MARCKSL1 MARCO MAST4 MATN2 MBIP MBOAT2 MCEMP1 MCF2L MCL1 MCOLN3 MCTP2 MDGA1 MECOM MEF2C MEIS2 MELTF MERTK MET METRNL MFAP2 MFAP4 MFGE8 MGLL MGP MGST1 MIB1 MID1 MID1IP1 MIDN MINDY2 MKNK2 MLLT6 MME MMP19 MMP23B MMP7 MNDA MOK MORN2 MORN3 MPDZ MPEG1 MRC1 MRC2 MS4A4A MS4A6A MS4A7 MS4A8 MSI2 MSLN MSMO1 MSR1 MSRB3 MSX1 MT-ATP8 MT-ND2 MT-ND4L MT-ND6 MT1A MT1E MT1F MT1G MT1M MT1X MT2A MTSS1 MTSS2 MTURN MTUS1 MUC1 MUC15 MUCL3 MX1 MXD1 MXRA7 MXRA8 MYADM MYC MYH10 MYH11 MYH14 MYL9 MYLIP MYLK MYO1B MYO1F MYO5C MYRF MYZAP NAMPT NAP1L2 NAPSA NASP NAV2 NBL1 NCKAP1 NCKAP5 NCOA7 NCOR2 NCR3 NDNF NDRG1 NDRG2 NDST1 NEBL NECAB1 NECTIN3 NEDD4L NEDD9 NEGR1 NEK11 NEXN NFATC2 NFATC3 NFIA NFIB NFIC NFIL3 NFIX NFKB1 NFKBIA NFKBIZ NHERF2 NIBAN1 NINJ1 NKG7 NKTR NKX2-1 NLRC3 NLRP3 NME5 NMT2 NNMT NOSTRIN NOTCH3 NPC2 NPDC1 NPNT NPPC NPR1 NPR3 NPTX2 NR1D1 NR2F2 NR3C1 NR4A1 NR4A2 NR4A3 NRARP NT5E NTM NTN4 NUCB2 NUFIP2 OAF OASL OCIAD2 OCLN ODC1 ODF2L OFD1 OGA OGFRL1 OGT OLFM1 OLIG1 OLR1 ORM1 OSBPL6 OSCP1 OSMR OTUD1 OVOL1 P2RY13 P3H2 PAG1 PALLD PALM PALM3 PAM PAPPA PAPSS2 PARD3 PARM1 PARVA PATJ PAWR PBX1 PBX4 PBXIP1 PCDH1 PCDH10 PCDH18 PCDH9 PCDHB14 PCDHB16 PCDHB5 PCLAF PCNA PCOLCE PCOLCE2 PCSK2 PCSK6 PCSK7 PCYOX1 PDE4B PDE4D PDE5A PDE7A PDGFA PDGFRL PDK4 PDLIM3 PDPN PDZK1IP1 PEBP4 PECAM1 PEG10 PEG3 PELI1 PER1 PERP PFKFB3 PFN2 PGAP4 PGC PHACTR1 PHACTR2 PHLDA1 PHLDA2 PHLDB2 PID1 PIGR PIK3CD PIK3IP1 PIK3R1 PIM1 PIM2 PIM3 PIP4K2A PITPNC1 PKDCC PLA2G1B PLA2G4F PLAAT4 PLAC8 PLAU PLAUR PLCXD2 PLCXD3 PLEK PLEKHA1 PLEKHA2 PLEKHA5 PLEKHF1 PLEKHG1 PLEKHG3 PLEKHH2 PLEKHS1 PLIN2 PLK2 PLLP PLPP1 PLPP3 PLS3 PLSCR4 PLTP PLXDC1 PMAIP1 PMEPA1 PMP22 PNISR PNN PNP PNRC1 PODXL POLR1F PON2 POPDC1 POU2F2 PPFIBP1 PPIF PPIL6 PPL PPM1K PPP1R10 PPP1R12B PPP1R15A PPP1R1B PPP1R9A PRCP PRDM1 PRDX5 PREX1 PREX2 PRF1 PRICKLE1 PRICKLE2 PRKCB PRKCH PRKCQ PRKG1 PRKX PRLR PRR15L PRR5L PRSS12 PRSS21 PRSS23 PRSS8 PRX PSAP PSENEN PSIP1 PTCH1 PTGDR PTGER2 PTGER4 PTGFR PTGS2 PTP4A3 PTPN13 PTPN14 PTPN21 PTPN22 PTPN4 PTPRC PTPRD PTPRE PTPRF PTPRG PTPRN2 PTX3 PXDC1 PXDN PXMP4 PXN PYHIN1 RAB11FIP1 RAB27A RAB27B RAB29 RAB30 RAB36 RAB3IP RABL2A RABL2B RAC2 RADIL RAI14 RALA RALGPS2 RANBP2 RAP1GAP2 RAPGEF4 RAPGEF5 RARRES2 RASA2 RASA3 RASD1 RASGEF1B RASGRF1 RASGRP1 RASGRP2 RASSF2 RASSF5 RB1CC1 RBBP6 RBFOX2 RBL2 RBM38 RBM39 RBMS3 RBP1 RBP4 RBPMS RCAN1 RCAN2 RCSD1 RDX REL RESF1 RETN RFLNB RFX3 RGCC RGL1 RGN RGS1 RGS11 RGS16 RGS2 RGS5 RHOB RHOBTB3 RHOH RIPOR2 RNASE1 RND1 RND3 RNF125 RNF144A RNF144B RNF145 RNF152 ROR1 RORA ROS1 RP1 RPL3 RPS12 RPS18 RPS27 RPS27A RPS29 RPS3A RPS6 RRAD RSAD2 RSF1 RSPH1 RSPH9 RSRP1 RTKN2 RUBCNL RUNX1T1 RUNX3 RXRG RYBP S100A11 S100A14 S100A16 S100A2 S100A4 S100A8 S100A9 S100P S1PR3 S1PR5 SAA1 SAMD3 SAMD5 SAMD9 SAMHD1 SAMSN1 SASH1 SAT1 SATB1 SBK1 SCARA3 SCD SCD5 SCEL SCGB1A1 SCGB2A1 SCGB3A1 SCGB3A2 SCN1A SCNN1A SCNN1B SCNN1G SCUBE1 SDC1 SDC2 SDC4 SDR16C5 SEC14L1 SEC14L6 SECISBP2L SELENBP1 SELENOP SELL SEMA3A SEMA3B SEMA3F SEMA4D SEMA5A SEMA6D SEMA7A SERPINA1 SERPINB2 SERPINB9 SERPINE1 SERPINF1 SERPING1 SERPINH1 SERTAD1 SESN1 SESN3 SETBP1 SFN SFRP5 SFTA2 SFTPA1 SFTPA2 SFTPB SFTPC SFTPD SGCE SGK1 SH2D1A SH2D1B SH2D2A SH3BGRL2 SH3BGRL3 SH3BP5 SH3D19 SH3KBP1 SHANK2 SHC2 SHE SHISA2 SHROOM3 SHROOM4 SIGIRR SIGLEC10 SIT1 SIX1 SKI SLA SLA2 SLAMF1 SLAMF6 SLAMF7 SLC11A1 SLC15A2 SLC16A10 SLC16A7 SLC1A1 SLC20A1 SLC22A23 SLC24A3 SLC25A37 SLC25A4 SLC26A2 SLC26A4 SLC27A2 SLC2A1 SLC2A3 SLC34A2 SLC38A1 SLC38A2 SLC39A8 SLC40A1 SLC43A1 SLC44A1 SLC44A4 SLC46A2 SLC4A4 SLC4A7 SLC5A9 SLC6A14 SLC6A4 SLC7A11 SLC7A2 SLC7A5 SLCO2B1 SLCO4C1 SLFN12L SLFN5 SLIT2 SLPI SMAD3 SMAD6 SMAD7 SMAD9 SMAP2 SMARCA1 SMC4 SMCHD1 SMIM22 SMIM3 SNAI1 SNTN SNX10 SNX22 SNX25 SOCS1 SOCS2 SOCS3 SOD2 SOD3 SORBS1 SORBS2 SORL1 SOSTDC1 SOX2 SOX4 SOX9 SPAG16 SPARC SPARCL1 SPATA18 SPINK5 SPINT2 SPMIP8 SPN SPNS2 SPOCK2 SPON2 SPRY1 SPRY2 SPRY4 SPSB1 SPTAN1 SPTBN1 SQLE SRGAP1 SRGN SRSF11 SRSF7 SSC5D SSPN ST6GAL1 ST6GALNAC5 ST8SIA4 STC1 STC2 STEAP4 STK17A STK17B STK33 STK38 STK4 STMN1 STXBP6 SUSD2 SYAP1 SYBU SYDE1 SYNE1 SYNE2 SYNPO SYNPO2 SYTL1 SYTL2 TACC1 TACC2 TACSTD2 TAF7 TAGAP TAGLN TANC1 TAP1 TBC1D10C TBX21 TC2N TCEAL2 TCF4 TCF7L1 TCIM TCTN1 TCTN2 TEAD1 TEAD2 TENT5A TENT5C TES TEX9 TFAP2C TFF3 TFPI TFPI2 TFRC TGFB2 TGFBI TGFBR2 TGFBR3 TGM2 THAP2 THBD THBS1 THEMIS THSD4 THSD7A TIGIT TIMP1 TIMP2 TIMP3 TINAGL1 TIPE1 TJP1 TLR2 TM4SF1 TM4SF18 TMC4 TMC5 TMC7 TMC8 TMEM108 TMEM125 TMEM154 TMEM176A TMEM176B TMEM213 TMEM245 TMEM45A TMEM47 TMEM71 TMEM98 TMPRSS2 TMT1A TNC TNF TNFAIP2 TNFAIP3 TNFAIP6 TNFAIP8 TNFRSF10D TNFRSF19 TNFRSF1B TNFRSF21 TNFRSF9 TNFSF10 TNFSF14 TNFSF15 TNFSF9 TNIP3 TNNC1 TNRC6B TNRC6C TNS1 TOB1 TOX TP53INP1 TPM1 TPPP3 TPSB2 TRA2B TRAF3IP3 TRAF4 TRAF5 TRAT1 TREM1 TRERF1 TRIB1 TRIB2 TRIL TRIM2 TRIM29 TRIM56 TRIP13 TRNP1 TRPV3 TSC22D1 TSC22D3 TSEN54 TSGA10 TSPAN1 TSPAN12 TSPAN13 TSPAN5 TSPAN6 TSPAN7 TSPAN8 TSPAN9 TSPYL2 TSTD1 TTLL7 TTN TUBA1A TUBA4A TUBB TUBB2B TUBB4B TUSC3 TWIST2 TXNIP TYMS TYROBP UACA UBE2C UBXN10 UPK3B USP36 USP44 USP53 UTRN VAMP2 VAMP5 VASH2 VCAN VCL VEGFA VEGFD VEPH1 VGLL3 VIM VIPR1 VMP1 VNN2 VPS37B VSIG2 VSIG4 VSIR VSTM4 VWA5A WASF3 WDR54 WDR74 WEE1 WFDC2 WFS1 WHRN WIF1 WIPF1 WNT11 WNT5A WWC1 WWC2 XAF1 XBP1 XCL1 YAP1 YPEL1 YPEL3 YPEL5 ZAP70 ZBP1 ZBTB10 ZBTB16 ZBTB20 ZBTB38 ZC3H12A ZC3H6 ZC3HAV1 ZCCHC12 ZDBF2 ZDHHC14 ZEB2 ZFAND2A ZFAND5 ZFP36 ZFP36L1 ZFP36L2 ZFPM2 ZFYVE28 ZNF281 ZNF331 ZNF385B ZNF395 ZNF503 ZNF608 ZNF618 ZNF683 ZNF703 ZNF704 ZNF827 ZNF831

Column: 12931_2022_2293_MOESM1_ESM.xlsx-clubcell_2subcluster_markers-gene
Caption: the reference genome was GENCODE v29. Expression matrix was processed with the Seurat (version 3.**1**)  Additional file 1. Supplementary Methods
Genes (1038): A4GALT AADAC ABCA4 ABCC3 ABLIM1 ABRACL ACADSB ACHE ACTB ACTN1 ACTN4 ADAM28 ADAM8 ADAM9 ADAMTS1 ADAR ADD1 ADH5 ADRA2A AGRN AHDC1 AIDA AIF1L AKR1C1 ALCAM ALDH1A1 ALDH3A2 ALDH6A1 ALDH7A1 ALPL ALYREF AMIGO2 ANAPC11 ANKH ANP32B ANXA2 ANXA3 ANXA4 ANXA5 AP2A2 AP2B1 AP3S1 APH1A APOBEC3C APOD APOL6 APP ARFGEF3 ARHGDIA ARHGEF10L ARL4C ARPC1A ARPC5 ASAH1 ASAP1 ASS1 ATP11A ATP12A ATP13A4 ATP1A1 ATP5F1B ATP5F1E ATP5MC1 ATP5MC3 ATP5ME ATP5MF ATP5MK ATP5PD ATP5PF ATP5PO ATP6AP2 ATP6V0B ATP6V0E1 ATP6V1E1 ATXN7L3B AURKAIP1 AZIN1 B2M BAIAP2L1 BASP1 BAX BCAP31 BCAS4 BCAT1 BCL2L1 BECN1 BICC1 BLVRB BMP3 BNIPL BPGM BPIFA1 BPIFB1 BRD9 BST2 BTF3L4 BTG1 BUB3 C12orf75 C16orf89 C17orf58 C19orf53 C1orf122 C2 C3 C5orf22 CA8 CACNG4 CACYBP CALCOCO2 CALD1 CALR CALU CAMK1D CAND1 CANT1 CAPG CAPN1 CAPN2 CAPNS1 CAPZB CARHSP1 CASK CASP4 CAST CAVIN2 CBX1 CBX3 CBX6 CCDC107 CCDC47 CCL2 CCNI CCNL1 CCNL2 CCT2 CCT3 CCT4 CCT7 CD151 CD24 CD2AP CD38 CD47 CD55 CD59 CD83 CD9 CD99 CDC42EP1 CDC42EP3 CDC42EP4 CDCA7 CDH3 CDK4 CDKN1A CDKN1C CDKN2A CDKN2B CDR2L CEACAM6 CEBPD CENPB CENPX CFAP251 CFL1 CFTR CGAS CHCHD10 CHCHD2 CHMP5 CHP2 CIRBP CKB CLCA2 CLDN1 CLDN10 CLDN3 CLIC1 CLIC5 CLPTM1L CLSTN1 CLTC CLU CMPK1 CMTM3 CNIH4 CNOT2 CNP COA3 COL17A1 COL1A1 COL5A1 COL6A2 COL8A2 COLGALT1 COMT COPS6 COX6B1 COX6C COXFA4 CP CPE CPM CREB5 CRTAC1 CRYZ CSF3 CSNK1D CSNK2B CST3 CSTB CTBP1 CTNNBIP1 CTSC CTSD CTSH CTSZ CTTN CWC15 CXCL16 CXCL17 CXCL8 CYB5A CYC1 CYP2F1 CYTH3 DAZAP2 DBN1 DCLK1 DDA1 DDAH1 DDAH2 DDIT4 DDR1 DDX60 DEK DEPTOR DFFA DGCR2 DHCR24 DLGAP4 DLL1 DMKN DMRTA2 DNAJB1 DNAJB4 DNAJC21 DNAJC8 DPP4 DPY30 DROSHA DSG2 DST DUOX1 DUSP1 DVL1 DYNC1H1 DYNC1I2 DYNC2I2 EDN1 EEF1A1 EEF1D EEF2 EFNA5 EGFR EID1 EIF2AK1 EIF2AK2 EIF3H EIF3I EIF6 ELAPOR1 ELF3 ELOB EMB ENAH ENO1 ENY2 EPAS1 EPCAM EPHB4 EPS8L2 EPSTI1 EREG ERGIC1 ERH ERP27 ESYT2 EXOC3 EXT1 FAABTP FABP5 FAM32A FAM3D FBLN1 FGD6 FGFBP1 FHL2 FKBP1A FKBP4 FKBP9 FLNA FLOT1 FMO2 FN1 FN3KRP FOLR1 FOSB FOXA2 FOXC1 FOXJ1 FOXK1 FOXK2 FRS2 FSCN1 FSTL1 FTH1 FTL G6PC3 GADD45A GADD45B GALNT10 GALNT18 GAPDH GAS6 GCLC GDF15 GEM GIPC1 GJA1 GLIS2 GLO1 GNAS GNB1 GNG12 GNS GOLM1 GOLPH3 GPAA1 GPC3 GPI GRB2 GRINA GSTA1 GSTA2 GTF2I GTPBP2 GUK1 GUSB H2AZ2 H2BC5 H3-3A HCAR2 HCFC1R1 HDAC2 HDGF HELZ2 HERC6 HERPUD1 HEXB HGSNAT HLA-A HLA-B HLA-C HLA-DQB1 HLA-DRB1 HLA-DRB5 HLA-F HMGA1 HMGCS1 HMGN1 HMGN2 HMOX2 HNF1B HNMT HNRNPA0 HNRNPA3 HNRNPAB HNRNPD HOPX HOXB7 HOXD1 HP1BP3 HPGD HPN HS6ST2 HSD17B13 HSD17B6 HSPA1L HSPA5 HSPA6 HSPB1 HSPB8 HSPD1 HSPE1 HSPG2 HTATIP2 ICMT ID3 IDS IER5 IFI27 IFI44 IFI44L IFI6 IFIT1 IFIT2 IFIT3 IFITM3 IFNGR1 IFNGR2 IGF2BP3 IGF2R IGFBP2 IGFBP4 IGFBP7 IL18 IL1R1 IL27RA IL32 IL4R ILF2 INHBB INSR IRF7 IRX2 IRX3 ISG15 ISYNA1 ITGA3 ITGB1 ITGB2 ITGB8 ITM2C ITPR3 JPT1 JPT2 JUP KAZN KCNJ15 KCTD1 KHDRBS1 KIF13A KLF2 KLK10 KLK11 KLK14 KLK5 KNOP1 KRR1 KRT10 KRT15 KRT17 KRT19 KRT23 KRT7 LAMA5 LAMB3 LAMC1 LAMC2 LAMP1 LAMP2 LAPTM4A LAPTM4B LASP1 LCN2 LDHA LDLR LDLRAP1 LGALS3BP LGALS9 LGR4 LGR5 LLGL2 LMAN2 LPCAT1 LRAT LRATD2 LRRC58 LSM2 LSM4 LTBP1 LTBR LTF LY6E LYZ MAB21L4 MACC1 MACF1 MACROD2 MAFG MAGOH MAL2 MAP1B MAP2 MAP4 MAP4K4 MAP7D1 MAPK9 MARCKS MARCKSL1 MCAM MCM3 MDH2 MDK MDM2 MEA1 MEAF6 MECOM MEST MEX3D MFAP2 MGAT4B MGLL MGP MIB1 MKNK2 MLX MME MMP14 MMP24 MMP7 MOB1A MPC2 MPZL1 MPZL2 MRPL14 MRPL18 MRPL20 MRPL27 MRPL34 MRPL51 MRPS10 MRPS18B MRPS23 MRPS34 MRPS7 MS4A8 MSI2 MSLN MSMB MSN MSR1 MT-CO2 MT-ND6 MTHFD2 MUC1 MUC3A MUC4 MUC5AC MUC5B MX1 MX2 MYH9 MYL12A MYL6 MYO19 MYO1D NADK NAGK NAP1L4 NASP NCF2 NDFIP2 NDRG2 NDUFA6 NDUFAB1 NDUFAF8 NDUFB9 NDUFS5 NDUFS6 NEDD4L NEK6 NEU1 NEURL1B NEXN NFE2L1 NFE2L3 NFIX NFKBIE NFKBIZ NIBAN1 NME1 NMT1 NNT NOMO1 NONO NOP53 NPEPPS NPLOC4 NPM1 NQO1 NR4A1 NREP NSFL1C NTM OAS1 OAS2 OAS3 OCIAD2 OLA1 OPN3 ORMDL3 OSTC OTULIN OTULINL P4HA2 P4HB PABPC1 PAICS PAIP1 PALLD PAPSS2 PAQR7 PARK7 PARP14 PCBP1 PCDH7 PCF11 PCGF2 PCNA PCSK1N PCYOX1 PDCD4 PDCD6 PDGFA PDIA4 PDLIM1 PDLIM3 PDLIM7 PDXK PDZK1IP1 PEBP4 PERP PFKP PGC PGGHG PGK1 PGRMC1 PHACTR4 PHB1 PHC2 PHLDA1 PHLDB2 PI3 PIGR PIK3CD PIM1 PKD2 PKN1 PKP3 PLAAT3 PLAAT4 PLAT PLAU PLEC PLEKHG4B PLP2 PLS3 PLSCR1 PMAIP1 PMEPA1 PNRC1 POLB POLR2K POMP PON2 PPA1 PPARD PPIA PPIC PPP1R14B PPT1 PRDX1 PRDX3 PROCR PRR15L PRXL2A PRXL2B PSAP PSMA1 PSMA7 PSMB1 PSMB2 PSMB3 PSMB4 PSMB7 PSMB8 PSMB9 PSMC2 PSMC3 PSMC4 PSMD11 PSMD13 PSMD4 PSME3 PSMG3 PTGES PTGES3 PTGFR PTK7 PTPRF PTPRU PTTG1IP PUF60 PXDC1 PXDN PYCR1 PYGB QKI RAB1A RAB21 RAB23 RAB31 RAB32 RAB3IP RAB40B RAB5C RAC1 RAD21 RAD23A RAI14 RANBP1 RAP1B RARRES1 RASSF3 RASSF9 RBBP4 RBCK1 RBPMS RBX1 RCC2 RCN1 RDH10 RER1 RETREG3 RGS2 RHOV RIC8A RNASE1 RND1 RNF187 RNF19A RNF213 RNPEP RNPS1 ROMO1 RPA3 RPL10 RPL13 RPL13A RPL14 RPL15 RPL18 RPL21 RPL29 RPL32 RPL35A RPL4 RPL41 RPL5 RPL6 RPL7 RPL7L1 RPLP0 RPLP1 RPS11 RPS12 RPS14 RPS19 RPS19BP1 RPS24 RPS25 RPS27A RPS27L RPS28 RPS29 RPS6 RPS6KA1 RPS9 RPSA RRAGC RRM2B RTN3 RTN4 RUSC1 S100A10 S100A16 S100A2 S100P SAA1 SACK1H SAMD12 SAMD9 SARAF SAT1 SAT2 SBK1 SCARB2 SCEL SCGB1A1 SCGB3A1 SCGB3A2 SCNN1B SCNN1G SCP2 SCRN1 SCX SDC1 SDC3 SDF4 SDHA SDHB SECISBP2L SECTM1 SELENBP1 SELENOP SELENOW SEM1 SERBP1 SERINC2 SERP1 SERPINA1 SERPINB11 SERPINB3 SERPINE1 SERPINF1 SERPINH1 SET SFN SFRP1 SFT2D2 SFTPB SGK1 SH3BGRL3 SH3BP2 SHISA5 SHMT2 SIN3B SKA2 SKI SLBP SLC12A7 SLC15A2 SLC16A7 SLC20A2 SLC25A39 SLC29A1 SLC2A4RG SLC34A2 SLC35E1 SLC38A2 SLC39A11 SLC39A4 SLC39A7 SLC3A2 SLC40A1 SLC43A3 SLC4A4 SLC6A14 SLC9D1 SLFN13 SLFN5 SLPI SMIM14 SMIM31 SMIM7 SMPDL3B SMS SNRPB SNRPC SNRPD1 SNRPD3 SNRPG SNU13 SOD1 SOD2 SOD3 SOX11 SOX2 SOX9 SP100 SPARC SPATS2L SPINT2 SPON2 SPSB1 SPTAN1 SPTBN1 SQSTM1 SRD5A3 SRI SRSF10 SRSF11 SRSF5 SSBP1 ST14 STAMBP STARD7 STAT1 STEAP4 STMN1 STOM STYXL1 SUB1 SUMO2 SUMO3 SUN1 SVIL SVIP SYNGR2 SYTL4 TAF12 TAGLN2 TALDO1 TAP1 TAP2 TAPBP TARS1 TAX1BP1 TBC1D15 TBC1D16 TBCB TCEA1 TCEAL9 TCIM TENT5C TES TFAP2A TFDP1 TFF3 TGFB2 TGM2 TIA1 TIMP2 TIMP3 TKT TM2D2 TM4SF1 TM7SF3 TMBIM1 TMBIM4 TMBIM6 TMED9 TMEM106C TMEM123 TMEM14A TMEM14B TMEM14C TMEM184B TMEM33 TMEM45A TMEM50A TMEM51 TMEM59 TMEM63B TMEM97 TMEM98 TMSB10 TMSB4X TMT1A TNC TNFAIP1 TNFAIP8 TNFRSF12A TNFRSF21 TPI1 TPM1 TPM3 TPM4 TPP1 TPT1 TRAM1 TRAPPC3 TRIM22 TRIM29 TRIM47 TRIO TRIR TRMT112 TRNAU1AP TSC22D1 TSPAN13 TSPAN6 TST TTC39A TTYH3 TUBA1A TUBA4A TUBB TUBB2B TXN TXNL4A TYMS UBA1 UBAC2 UBE2H UBE2I UBE2L3 UBE2L6 UBTD2 UCHL1 UQCRH UQCRQ USP1 VAMP2 VAT1 VCAN VDAC3 VKORC1L1 VPS25 VSIG2 VSTM2L WARS1 WDR45B WFS1 WLS WNT10A XAF1 XPR1 XRCC5 YEATS4 YWHAB YWHAG YWHAH ZBTB35 ZC3HAV1 ZFAND2A ZFAND5 ZFP36 ZMAT3 ZMIZ2 ZNF503 ZNF593 ZNF711 ZNHIT6 ZSCAN31

Column: 12931_2022_2293_MOESM3_ESM.xlsx-macro_macro_enzymes__cor_0_8-macrophage_1
Caption: We performed scRNA-seq on lung tissue samples from **3**  Additional file 3: Dataset 1. Demographics and clinical data of the 9 patients included in this study
Genes (325): AAMDC ABCF1 ABHD18 ACIN1 ADD3 AIF1 AK2 AKT1 ANAPC4 ANAPC5 ANKIB1 ANKRD26 ANPEP AP1G2 APH1B ARFGAP2 ARFRP1 ARIH2 ASF1A ATF6B ATG3 ATP11C ATP1A1 ATP5ME ATXN7L3 AURKAIP1 B4GALT5 BAK1 BID BRD9 BUD23 BZW2 C11orf24 C1orf35 C8orf82 CAMK2G CAPN7 CASP4 CBLB CCDC124 CD2BP2 CDC123 CDC37L1 CDK5RAP1 CDR2 CEP120 CERK CHCHD5 CHMP2A CHMP4A CLIC1 COMTD1 COPS8 COX5B CRYZL1 CSNK1G1 CTDP1 CTNNBL1 CTSH CXXC1 CYBA CYP4V2 DARS1 DAZAP1 DCUN1D4 DENND4B DGCR6L DLG1 DNM1L DNM2 DTX2 DUSP22 DUSP23 EHBP1L1 ELOVL1 ELP2 ELP6 EML3 ERG28 ETFB EXOC3 EXOSC10 FAM117B FAM149B1 FAM193B FAM3A FBXL15 FBXW4 FCHO2 FIBP FLI1 FMNL1 GALT GBP1 GCLC GIGYF1 GIT2 GMEB1 GMPPA GNB2 GNL2 GOLIM4 GOT1 H4C3 HADHA HDAC1 HSBP1 HSD17B10 IK IKZF1 ILK INPPL1 INSIG2 IRF3 ITGA5 JMJD8 KCNMA1 KDM2A KDSR KIAA0513 KIF1B KLC1 KXD1 LAMTOR2 LAMTOR4 LDLRAD3 LDLRAD4 LEMD2 LETM1 LGALS1 LIMK2 LPIN1 LSM7 LTB LTBR LY75 LYPLA2 LYSMD2 LZTR1 MAPKAPK3 MARK3 MCM5 METTL21A METTL26 MIMS2 MRPL2 MRPL22 MRPL30 MRPL36 MRPL58 MRPS2 MRPS34 MTCL2 MTMR2 MVP NACC2 NAP1L4 NAT10 NAV1 NCKAP5L NCOR2 NDUFA10 NDUFS6 NFX1 NFYC NME6 NMRAL1 NPL NUBP2 NUDT16 NUDT22 NUDT4 NUP50 NUP93 OCEL1 OPA1 ORMDL1 OSBPL9 OSGIN2 PAFAH1B1 PCIF1 PCMTD1 PDAP1 PDE3B PHB1 PITPNM1 PITRM1 PLCG2 PLD2 PMF1 PNPT1 PPARA PPARD PPP2R2D PPP4C PRELID1 PRPF3 PRPF4 PRPF6 PSMB3 PSMB6 PSMB7 PSMC3 PSMC4 PSMC5 PSMD13 PTBP1 PTGES2 PTPN11 PTPN2 PTPN23 PUF60 RAB35 RAB7B RANBP1 RELA REX1BD RIN2 RNF181 ROGDI RPL35 RPL41 RPS6KA5 RPS6KB1 RPS6KB2 RPUSD3 RRP36 RRP9 RSF1 RUBCN SAP30L SCFD2 SDE2 SEPHS1 SERPINB8 SESN1 SFXN3 SHKBP1 SLC19A1 SLC2A9 SLC35A3 SLC35E1 SLC38A10 SLC43A2 SLC46A3 SLC9A8 SMAP2 SMPD4 SNRNP35 SNX20 SOCS6 SP2 SPOUT1 SPTLC2 SRRM2 STAT3 STIP1 STK16 STX17 STXBP5 SUGP2 SUOX SUPT5H TBC1D9B TCERG1 TEPSIN TFIP11 TIMM13 TM6SF1 TMEM160 TMEM236 TMEM39A TMEM94 TNFRSF1A TOR1AIP2 TOR4A TPI1 TPM1 TRADD TRAPPC13 TRPC4AP TSPYL1 TTC13 TTF2 TUBA1A TUFM TWF2 TWSG1 TXLNG TXN2 UAP1 UBA3 UBA6 UBAC1 UBAP2L UBR4 UCHL3 UCKL1 UNC119 UQCRHL URM1 USF3 USP30 USP48 UTP14A VOPP1 VPS18 VPS28 VPS4A VRK3 WDR33 WHR1 WIZ YDJC YIPF4 YTHDC2 ZBTB7B ZFC3H1 ZFR ZNF189 ZNF335 ZNF511 ZNF580 ZNF609 ZNF641
